Source: Rummagene, which extracts columns of genes from supplementary tables. Genes are given as human symbols even where the study used another organism, and not in the table's order.

Genes (12): ERCC2, ERCC6, STING1, SMARCA4, ATM, ERCC1, H2AX, AIM2, ARID1A, ERCC8, ERCC3, NLRP3
Column: 41419_2026_9146_MOESM1_ESM.docx-0-Antibody

Paper: PMC13728189
